Paper: PMC4730229
Gene lists read by software from the paper's tables and supplementary files (Rummagene). Names were converted to human gene symbols, whatever the organism studied; row order is not kept.

Column: bi5b01128_si_002.xlsx-Profiling_data-Unnamed_0; bi5b01128_si_002.xlsx-Profiling_data-Unnamed_4
Caption: bi5b01128_si_002.xlsx
Genes (97): BRSK1, BRSK2, BTK, CAMK1, CHEK1, CHEK2, CLK2, CSK, DAPK1, DDR2, DYRK1A, DYRK2, DYRK3, EIF2AK3, ERBB4, GCK, HIPK1, HIPK2, HIPK3, INSR, INSRR, IRAK1, IRAK4, JAK2, MAP2K1, MAP2K2, MAP2K6, MAP3K1, MAP3K11, MAP3K5, MAP3K9, MAP4K3, MAP4K5, MAPK1, MAPK10, MAPK15, MAPK3, MAPK7, MAPK8, MAPK9, MAPKAPK2, MAPKAPK3, MAPKAPK5, MARK1, MARK2, MARK3, MARK4, MELK, MINK1, MKNK1, MKNK2, NEK6, NUAK1, OSR1, PAK2, PAK4, PAK5, PAK6, PDGFRA, PDK1, PHKA2, PIM1, PIM2, PIM3, PKD1, PKN2, PLK1, PTK6, RIPK2, RPS6KA1, RPS6KA3, RPS6KA5, RPS6KB1, SGK1, SIK2, SIK3, SRPK1, STK11, STK24, STK26, STK3, STK33, SYK, TBK1, TEK, TESK1, TGFBR1, TLK1, TSSK1B, TTBK1, TTBK2, TTK, ULK1, ULK2, WNK1, YES1, ZAP70
